Gene lists read by software from the paper's tables and supplementary files (Rummagene). Names were converted to human gene symbols, whatever the organism studied; row order is not kept.

Genes (16): ARL5B, CDK18, CNNM4, ENTREP1, GALNT13, GRK3, JAKMIP1, KCNB2, MAP1B, NUP210, PAX5, PKD1, ROPN1L, SMAD2, SPNS3, TUB
Column: 12933_2018_Article_705.nxml--Replication
Caption: associate with CAD in T1D patients. Results of this investigation are summarized in Table **2**  Replication of CAD SNPs previously identified in the general populationEAFdPCSK9PPAP2BSORT1TDRKHATP1B1DDX59LMOD1MIA3AK097927APOBGGCXZEB2FN1TNS1KCNJ13RHOAITGB5MRASARHGEF26NOA1FGF5MAD2L1MIR548GEDNRAGUCY1A3SLC22A4ARHGAP26PHACTR1HDGFL1C2ANKS1AKCNK5TCF21SLC22A3LPAPLGHDAC9COG5BCAP29ZC3HC1PARP12NOS3LPLTRIB1CDKN2BAS1ABOKIAA1462CXCL12LIPACYP17A1MRVI1-CTR9ARNTLPCNX3SERPINH1FLT1COL4A2HHIPL1RBPMS2SMAD3ADAMTS7ABHD2FURIN-FESCETPDHX38CDH13SMG6RAI1GOSR2UBE2ZBCAS3PECAM1U4/MC4RLDLRZNF507TGFB1TOMM40APOE/APOC1SNRPD2PROCRKCNE2POM121L9P

Genes (73): ABHD2, ABO, ADAMTS7, ANKS1A, APOB, ARHGAP26, ARHGEF26, ATP1B1, BCAP29, BCAS3, BMAL1, C2, CDH13, CETP, COG5, COL4A2, CXCL12, CYP17A1, DDX59, DHX38, EDNRA, FGF5, FLT1, FN1, GGCX, GOSR2, GUCY1A1, HDAC9, HDGFL1, HHIPL1, ITGB5, JCAD, KCNE2, KCNJ13, KCNK5, LDLR, LIPA, LMOD1, LPA, LPL, MAD2L1, MIA3, MRAS, NOA1, NOS3, PARP12, PCNX3, PCSK9, PECAM1, PHACTR1, PLG, PLPP3, PROCR, RAI1, RBPMS2, RHOA, SERPINH1, SLC22A3, SLC22A4, SMAD3, SMG6, SNRPD2, SORT1, TCF21, TDRKH, TGFB1, TNS1, TOMM40, TRIB1, UBE2Z, ZC3HC1, ZEB2, ZNF507
Column: 12933_2018_Article_705.nxml--Locus

Paper: PMC5916834
